Gene lists read by software from the paper's tables and supplementary files (Rummagene). Names were converted to human gene symbols, whatever the organism studied; row order is not kept.

Genes (157): ABCA8, ABCG2, ABI3BP, ACTG2, ADAMTS5, ADGRA2, ADH1B, ALDH1A2, ANK2, AOC3, APOD, AR, ARHGAP6, ARMC9, ARMCX1, ASPN, ATRNL1, BAMBI, BCHE, BCL2, BEX1, BHMT2, BNC2, C7, CACNB2, CAPN6, CCL14, CDO1, CHRDL1, CLU, CNN1, COL4A6, COLEC12, CXCL12, CYP1B1, DCHS1, DCN, DCX, DES, DIXDC1, DPP6, EFHD1, EMILIN1, EMX2, ENPEP, ENPP1, ENPP2, ESR1, FBLN5, FBXL7, FERMT2, FGF13, FGF2, FHL1, FOXL2, FRRS1L, FXYD6, GAS1, GPRASP1, GREB1, GREM2, GRIA2, HEPH, HOXA10, HOXA11, HOXA5, HOXD4, HSPB7, HTR2B, IGF1, INS-IGF2, ISLR, JAM3, JCAD, KCNB1, KCNJ8, KCNMA1, KCNMB1, KCNN2, LAMA4, LDB2, LEFTY2, LEPROT, LIMS2, LMO3, LMOD1, LRRC17, LRRC2, MAOB, MOXD1, MYH11, MYL9, MYLK, NAALAD2, NAP1L3, NBEA, NCAM1, NFASC, NR2F2, NRXN2, OGN, OLFML3, OSR2, PAGE4, PAK3, PCP4, PDGFRA, PDLIM3, PDZRN3, PEG3, PGM5, PGR, PLN, PNMA8A, PPM1H, PRKD1, PRUNE2, PTGER3, PTGIS, PTPRD, PTPRR, RAI2, RASL12, RPRM, RUNX1T1, RYR3, SALL1, SFRP4, SGCE, SHISAL1, SMTN, SNAP25, SNCAIP, SNED1, SRPX, STON1, SUPT20H, SYNE1, SYT1, TAGLN, TBX3, TCEAL2, TGFBR3, TMEM35A, TMEM47, TMOD1, TNXB, TRO, TRPC1, TRPC4, TSPYL5, TWIST1, WNT2, WT1, ZBTB16, ZFPM2, ZSCAN18
Column: pone.0287864.s002.docx-0-gene_symbol

Paper: PMC11020953
